Source: Rummagene, which extracts columns of genes from supplementary tables. Genes are given as human symbols even where the study used another organism, and not in the table's order.

Genes (26): OMD, EIF2B1, HINT1, GSTA1, BMP1, COL18A1, VCAM1, KYNU, VPS26A, LHB, IL5RA, FAM20B, COL15A1, MTHFD1, TNFAIP3, NANS, SPOCK2, MSR1, GUSB, SEMA4A, LGMN, PLEKHA7, INHBA, NPTX1, ADAM23, PDCD6IP
Column: mmc1.pdf-0-Proteins; mmc4.xlsx-Sheet1-Data_S3_Detailed_data_on_Mendelian_randomization_using_four_different_methods_related_to_Figure1; mmc7.xlsx-Sheet1-Data_S6_Proteomic_and_transcriptomic_expression_differences_in_our_Multi-omics_thyroid_cohort_related_to_Figure3; mmc8.xlsx-Sheet1-Data_S7_Transcriptomic_differences_in_TC_tissues_and_normal_tissues_in_the_TCGA_GTEx_and_GEO_databases_related_to_Figure3

Genes (1311): CTSV, CCN3, IGFBP2, C8G, ROR2, CHMP2B, TPSB2, ACVRL1, CPB2, TLL1, BPIFA2, APOC3, TCN2, PIP, LGALS4, LSAMP, ITGA2, BMP1, FLII, SPINK5, LBP, SERPIND1, SWAP70, PYY, CXCL12, PCSK9, RNASET2, POR, CHST11, APOBEC3G, APOF, PSAP, TIGIT, SEMA4D, CPN2, SMOC2, MTRF1L, CCL25, GRAMD1C, FIS1, THBS4, FBLN1, TPSAB1, PRSS27, HRG, CCDC134, PZP, CNTNAP2, OXT, FGFR1, GMPR, DDX19B, BCAM, NANS, CNTN2, VAMP8, TREM1, ECI2, APOL1, AKR1A1, CPXM1, WFDC2, CDH1, HNRNPAB, FSTL4, GPNMB, TBCE, CLPS, SNX1, RNASE2, PREP, NBL1, FGFR3, UGT1A6, HAPLN4, TALDO1, KLK12, STARD5, GFRA1, S100A9, G3BP1, ERAP2, LILRA6, USP8, MMP12, MDH1, AHSG, PLCG1, PLCG2, BOC, SPINK6, BTN3A3, CFD, RTN4R, PLA2R1, CD7, GLTPD2, POGLUT1, ADAM23, ART4, APMAP, AP1G2, TPST1, TXNDC12, LOXL3, ANXA4, POMGNT2, ATOX1, GALP, XPNPEP1, TNFRSF1A, IGFBP3, B3GALT6, NCR1, CCL7, UBE2N, WFIKKN1, ENO2, PLXNC1, DNAJB11, LMNB1, CADM1, FKBP1B, ERLEC1, TREM2, PEBP1, GSN, CCDC126, FCGR2B, MANF, CTSD, NME2, NPL, POFUT1, TAGLN2, NAGPA, PLXNB2, MAN2B2, QSOX1, PTPRJ, IFNAR1, IRF3, EDAR, KLKB1, CMPK1, COMP, CAMP, MMP8, CCDC80, C1QTNF5, CNTN1, ACAT1, NRXN3, CHGB, MIA, SLITRK3, IDI1, C1QC, ATXN3, MMP19, LGMN, TMEFF1, FAM171B, AKR1B1, MXRA7, GC, PTN, CASS4, SYK, TFPI2, NUCB1, REG3A, RNASE3, ANXA2, MTHFD1, LRIG1, LGR5, GPC1, CPM, LGALS3, ANXA7, GP1BA, CD36, TNR, APOE, TIE1, CAT, CYB5D2, VCAM1, SNUPN, APEX1, NUDT5, MBL2, LRPAP1, BCHE, IGFBP1, RBP1, FCGR2A, GPD1, ST3GAL1, IDI2, SIGLEC6, PNP, NTN4, VWF, MCL1, KLK7, RCN1, SERPINB13, NTM, SPINK1, CTRB1, SPARCL1, SEMA3G, EIF2B1, FAM20B, UBASH3B, UST, PPT1, PLXNA4, CD59, ACY1, DEF6, CBR1, FCN2, PENK, CD68, KPNA6, SERPINA12, CD200R1, ST6GALNAC6, ASPH, IL2RB, SCG3, CDH5, TXNDC5, CD55, TNFRSF10B, JAG1, SELL, DLK2, CRYBB1, QPCTL, EPHA4, SPATA20, CCL16, S100A14, F5, ANTXR2, LRRC4C, RGMB, DLL4, IFI16, LTBP4, SPINK2, BTD, KLRB1, COL6A1, PSMB1, IL6ST, EPO, MANSC1, FCER2, GSTM1, TIMP4, CPOX, KYNU, HAVCR1, CST3, IL6R, GNPNAT1, GFRAL, PTGR1, CALCB, ABHD10, CXCL16, DSCAM, CFI, COL9A1, MDK, BAG3, SCO2, IL12RB1, ADAM22, S100A6, MLN, NADK, CEACAM19, GLRX2, ITIH4, TNFRSF1B, PRDX1, PMEL, THSD1, PCOLCE2, ENPEP, GP6, SFRP4, TESC, FCN3, CTSS, CEACAM8, CCL8, CRADD, APOB, KLK14, HTATIP2, VOPP1, VWA2, SNX8, OMG, HPCAL1, IGFLR1, PLTP, ESAM, CPB1, ABLIM3, RARRES1, KLK10, SEMA7A, CHRDL2, IVD, ENTPD5, PGLS, NID2, GSTP1, TFF2, MPG, TPI1, FGFBP1, DDX19A, NPPB, ALPP, GAA, KREMEN1, HGFAC, FN1, TFPI, MANEA, EMILIN3, TLR3, SEMA5A, XXYLT1, CTSZ, QDPR, PDIA5, CRAT, AIF1L, ENPP5, FCGR3A, TRIM3, HPGDS, CNPY3, HSD17B14, VPS26A, ICOSLG, PKDCC, LY75, PF4, AMY2A, TF, DNAJC30, PLAU, NSFL1C, PROC, TEK, CEL, DKK3, EVA1C, SRI, ROR1, TNFSF12, MAN1A2, FABP4, DNER, EFNA4, TNFRSF21, NQO2, MYBPC1, MAP2K1, MFAP4, SHANK3, IGF2R, TREML2, SMOC1, ICAM4, ALOX15B, IL18RAP, RARRES2, C5, CA11, CA13, C9, FKBP2, SULT2A1, PAK4, SERPINA11, MTHFS, CA1, FBLN5, C1RL, NLGN1, CCL28, HHIP, AIF1, BDNF, RFESD, IFNL3, HEXB, TMEM190, APOH, MET, TMEM106B, PPP2R5A, CDHR5, LHB, IL10RB, SERPINA3, AMBP, SPARC, AGER, GAPDH, MRC2, SYT11, ARFIP1, CSGALNACT2, HEXIM1, GUK1, PDCD5, DDAH1, IGFBP7, GP5, ZYX, GNMT, DBI, NPW, TNFRSF17, SERPINA4, KIAA1549L, CEMIP2, S100A12, SEMA4A, CD274, HMBS, ARF4, REXO2, PRKCB, PCSK7, PRPSAP1, ELANE, EBI3, FSTL1, ASGR1, EPHA5, VASN, GDI2, C1R, CRYZ, ADAM12, FGF2, IL36R, MAN1C1, IL12B, CDCP1, CLEC4C, IGFBP6, MANSC4, CAPG, ATF6B, F13B, INSL5, CFHR4, GZMM, SH3BP2, IGSF8, TNXB, KRT5, FBP1, ROBO1, NMRAL1, LRP12, FAIM, MMAB, SAR1A, SECTM1, SOD3, RPE, SFTPD, LRP8, LEPR, SIGLEC14, REG4, GLRX, CLIC5, PFKM, FLRT3, HAVCR2, POSTN, CLEC1B, CD109, YWHAB, TCL1A, TSTD1, TPST2, B3GNT8, LRRC15, PLD3, CCL17, TNFSF15, ANXA1, SCARA5, SCGB3A1, MMP3, GUSB, CLINT1, NEGR1, CP, ENDOU, PRKCA, CTRB2, NTN1, C6, BTN3A1, GZMK, CSF2RB, BCAN, KIRREL2, AFP, DNAJB4, ENGASE, STAMBP, PTK7, GGH, CD72, INPP5B, COCH, ADGRE2, B4GALT7, DKK1, SNCA, AKR7A3, VSIR, SUMO3, ACP1, VNN2, XCL1, GAS6, NQO1, NPNT, SLITRK6, ESD, EPHA10, LMAN2L, INHBC, PDGFRA, FUT8, SORD, FAS, TXNDC15, OSMR, TNFRSF19, SAA2, GREM2, CREB3L4, CXCL5, WFIKKN2, LRRC32, CYTL1, BIN1, LTA4H, TIMP2, ATRN, ASIP, TNFAIP6, RBP7, HAPLN1, PGP, SIRPA, LECT2, PSG5, CTSF, ERBB3, BLVRB, PNLIPRP2, DAPP1, NELL1, ARSB, CXCL11, RAB6B, APOA4, XRCC4, CLEC12A, AKR7A2, FAM3D, CD5L, LEAP2, RETN, CLEC11A, FCRL1, CDH17, OLFM1, EPHA1, LAP3, SERPINA1, PRTN3, PGLYRP2, HINT1, SELP, GRHPR, PSG3, SPON2, MPO, CBLN4, LIFR, NOTCH1, GSTT2B, NOTCH3, PROS1, APOM, ISLR2, PAM, LGALS2, EGF, LUM, CD300A, LIPN, B3GAT3, SVEP1, PLOD3, GKN2, NFU1, CNTFR, PSG7, HYAL1, IL1R1, DNAJC10, CD200, ACAA1, ZG16B, LPO, USP15, PEAR1, ARRB1, CASP3, NRP2, APCS, UXS1, KLK11, CNDP1, CHST4, CHGA, MIF, MUC16, MANBA, EDIL3, PLAUR, LYZ, IL1RAP, PCDH9, ANPEP, ICAM1, GAS1, OMD, LRRTM2, ABO, ANGPT2, PNKP, INHBB, A1BG, CD300E, B4GALT2, UCMA, ENG, PRDX6, CTSB, LILRB1, CST2, NTRK3, FKBP7, FCRLB, ADGRF5, COLGALT1, SLAMF1, KLK1, TYRO3, HSPG2, CRTAC1, STIM1, GCA, ITIH2, EFNB2, CSF1R, CRLF1, TAPBPL, AOC1, SCARF2, CST4, MAX, HSP90B1, PGM1, GALNT3, CD58, VWA1, NCAN, PGF, SRA1, OVCA2, C1QL1, IL7, CBLN1, APOA5, JAM3, SEMA3E, TFF1, TXNL4B, LAMA4, RSPO4, NFASC, OBP2B, MGAT4C, PDLIM4, ASAH2, HAGH, SCUBE1, CXCL6, TCN1, CFHR2, CD8A, SELE, RTN4IP1, BST1, DAPK2, VTA1, CACYBP, FABP1, MFGE8, UNC5D, SFTPB, HEBP1, COL6A2, ALKBH3, CD209, GLIPR2, TGFB1, LGALS9, IGLON5, FHIT, ANGPTL1, TMEM132D, PPIE, ACAN, CLEC3B, ITPA, FUT3, ARL3, EFHD1, ANG, CD4, HSPB1, PLXDC2, SEMA4C, COLEC11, PXDN, PLA2G2A, SEMA3C, STC1, CNTN4, SMAP1, PRSS57, ING1, MASP1, PATE4, IGFBP4, PCYOX1, CFH, HGF, DEFB1, CPZ, ACOT13, RIDA, SMPD1, HBEGF, COLEC10, OAF, ENTPD1, IL33R, FAH, KLK13, IL17B, REG1A, NPTXR, MAPK9, ARG1, ENPP7, RPN1, CCL3, DTD1, INSR, HK2, CD177, EFEMP1, BOLA1, H6PD, AKR1C4, PPA1, SMPDL3A, F2, FAM177A1, DCBLD2, HADH, NT5C, RELT, LY9, TLR4, CLSTN1, LTF, SPOCK2, CNP, ECM1, GLO1, HP, CRELD1, UROS, HSPA1A, EPHA2, DOK2, CD14, CHI3L2, PNLIPRP1, TINAGL1, ADH6, ST3GAL6, LCN1, TPP1, PTPRU, THBS2, PRSS22, CCL22, SLAMF7, IL18R1, B3GNT2, IL15RA, GHR, TWSG1, CXCL10, ADAMTSL1, MDGA2, ACHE, ISOC1, RSPO3, SLITRK5, CHST9, PARK7, DYNLL2, DMKN, C1QTNF3, OLFM2, PRKCSH, CX3CL1, GALNT10, VEGFA, SERPINA10, IL17RD, GNLY, CHST15, UNC5C, FH, CBL, CALCOCO2, CHST12, BMP7, CCN4, SPOCK3, DUT, SH3GLB2, CA8, PDCD6, RIPK2, FCRL6, SERPING1, GUCA2B, NPTX1, PLEKHA7, CCNH, SERPINA5, PIGR, RNASE1, PIANP, GRN, BMP6, DPT, ISG15, DSG2, ACE, CCL15, MMP13, SIGLEC7, PSAPL1, VIT, SERPINE1, B4GALT1, IL27RA, CLEC4G, SFRP1, FLT4, ADH1C, NDST1, SPON1, ESM1, FCGR3B, RBM17, TGFBI, APOD, DCN, TMEM132A, FGFBP3, PCSK1, FER, BMP10, LYVE1, MX1, CR2, VWC2, NAGLU, CFB, IL1R2, LAG3, GM2A, ART3, SHMT1, COL2A1, CD33, DNAJA4, COL15A1, VEGFC, NCR3, NEO1, C1QTNF9, NRP1, LRIG3, HS3ST3B1, MAPK13, MAPRE1, UGT1A1, FETUB, MATN2, PCOLCE, ADAMTS5, CTSH, NT5M, LEFTY2, IL17RB, CST6, NCF1, CRABP2, STAT3, CD48, C4BPA, IL2RA, TREML1, SPINT3, CNRIP1, CNTN5, AMIGO2, PDGFD, TMEM25, GSTZ1, NUDCD3, NAGK, RBP4, DTD2, TNC, VAT1, EPHB6, GPT, RGMA, ACP6, EIF1AD, ACP5, FSTL3, C3, CRIPTO, CCL3L1, ALDOC, TMEM132C, CCM2, DPY30, ADH5, MMP10, CCL27, PLOD2, IL16, ADIPOQ, HTRA1, BDH2, SLITRK1, IMPA1, GLRX3, GABARAPL2, GPC5, CHI3L1, EGFR, PLA2G12B, FMOD, CCL14, LGALS3BP, NUDT12, KDR, AZGP1, ADH4, IFNLR1, DSC2, ALDH3A1, ACADM, UBLCP1, FUT5, TNFSF14, CPA4, MATN4, S100A2, PDCD6IP, QSOX2, FCRL4, CCL5, FGL1, SIGLEC5, PRPSAP2, CDNF, TIMP3, NOTCH2, CLN5, CREG1, FCRL3, IL7R, CST7, RRM2B, FOXO3, AGRP, LAMC2, NAAA, SHBG, TAPBP, CRISP2, F7, SELPLG, KLK8, METTL24, ITIH3, ZFAND1, TNFSF13B, FCN1, CACNA2D3, HIBCH, SERPINF1, ADK, NTF3, VAV1, DCXR, GPX7, CAMK2D, OSCAR, ADH7, TNFAIP3, MYOM2, SERPINF2, KLC1, ST8SIA6, MSR1, IGDCC4, LCP1, ADH1A, LYPD3, CYB5A, NUDT9, NPTX2, SLAMF6, CELA2A, BMPER, TNFRSF11A, PTHLH, PRCP, TYMP, CHL1, COL10A1, DUSP28, AGT, GSTO1, BPIFB1, PRSS1, WFDC1, OGN, RNPEP, THYN1, TIRAP, PIP4K2A, FOLH1, MICB, SPP1, AMY1A, NPDC1, CA3, CLMP, REG3G, PSG4, TMEM132B, PPP1R1A, SCARF1, ANGPT1, IGFBPL1, INHBA, PDGFRB, WIF1, COLEC12, APRT, HDHD2, ANGPTL4, COL18A1, SERPINE2, RAD23B, TLR1, TNFSF8, MMP9, CBR3, CCT5, MMP1, IL5RA, PLA2G7, TP53I3, SIRPB1, PCBD1, CRTAM, NT5C2, ANXA11, SAT2, ANKRD27, GDF15, DLK1, QPCT, CPNE1, CSK, COL6A3, RNASE4, PRSS8, SHH, PI3, NOTUM, SPINK4, PDGFRL, ICAM5, HBZ, FAM3B, F11, CROT, IGFALS, HPSE, NRCAM, CES1, RSPO1, CHIT1, MINPP1, LILRB5, FAP, GMPR2, CCL18, NTNG1, STX7, GSR, CCL23, RET, PSME2, LINGO1, SULT1A3, GMFG, LRP11, MAPKAPK2, CPQ, LDLRAP1, DARS2, PTGDS, IDUA, NEK7, CST1, CDON, GNRH2, PPIL1, GREM1, DCLK1, PMM2, SPINT2, ANGPTL3, NOG, GZMA, MMP7, CCL21, HDGF, ITIH1, ST13, EPB41, LAYN, IGLL1, SERPINA9, CAPN2, TNFRSF6B, CRP, DPEP2, DLL1, HTN3, GSTA1, PYGL, KLK15, NID1, LILRA2, PF4V1, PTGFRN, ATP1B2, PDIA3, DPP7, CHAD, IGSF3, DTYMK, RNASE6, ARHGAP25, FAM151A, NMT2, CTSO, PLAT, ADA2, PPCS, THBS3, TSG101, PLG, TXNRD1, ENPP2, SIRPG, NCAM1, CA10, GZMB, SPINK7, AP2A2, TAC1, APOA1, S100A4, SPINT1, DBNL, MFNG, IL17RA, SBDS, C1S, GLIPR1, ALAD, NCAM2, IL22RA2, ITLN1, TAFA5, ASPN, CHKB, IDO1, LILRA5, GNPTG, GOLM1, WFDC5, UROD, FJX1, NMI, FTCD, AZU1, REN, KL, FRZB, IL1RN, GALNT13, ADAMTS13, CXCL9, FGG, BPHL, KNG1, EFNA3, TBCB, PPME1, ECH1, CXCL1, EPHB1, MGP, STX8, CRHBP, AMY2B, FKBP4, FLRT2, PPID, ADM, ENO1, PDCD1LG2, GALNT16, GBP1, PGLYRP1, CILP2, TNFRSF11B, CD300C, CCDC50, CST5, HS6ST1, AFM, TGM4, NMB, PGLYRP3, GFRA2, BOLA3, IL11RA, FAM20A, ITIH5, APLP2
Column: mmc2.xlsx-Sheet1-Data_S1_Mendelian_randomization_results_of_proteins_in_the_discovery_cohort_with_TCs_related_to_Figure1; mmc3.xlsx-Sheet1-Data_S2_Mendelian_randomization_results_of_proteins_in_the_replication_cohort_with_TCs_related_to_Figure1

Genes (2224): CPA2, PGP, GNMT, COL28A1, MCL1, B3GALT6, COCH, IDH1, VAV1, SPOCK1, SORT1, ENO2, BRSK2, CD2AP, PDLIM4, PRKCA, AZU1, NUCB1, CCN1, ASIP, CXCL5, SPAG1, AKR1B1, GALNT16, CCL16, KIR2DL3, FCRL5, DTD2, CYB5R2, RBP4, PDCD5, PCSK7, EXTL1, MTHFD2, CHRD, ENPEP, KLK1, CHMP2B, CCL24, TNF, CD68, CA6, PKLR, LCN2, ALDH2, S100A14, ADH6, C6, MINPP1, DDT, GDI2, SPRY2, SDF2L1, TGM2, CPOX, ADAMTS13, SARS2, PIK3IP1, MEP1A, SPINK5, ISM1, PPT1, PTGDS, FAM171A1, FOXO3, DNAJB4, MUC16, THBS3, GAL, FUOM, TES, SAA4, ADAM15, NTF3, ARL2BP, NDE1, MTHFD1, GPD1, PCBD2, F12, PLG, CHST15, PDZD2, GMPR, CPLX1, MAP3K3, ADGRD1, DOC2B, ASPN, COL18A1, PDCD6, IDO1, SNX1, ECM1, CHST11, CST3, CALB2, SDCCAG8, CST2, ELMO1, CRYZL1, PLOD2, LGR4, ACYP1, PDXK, C4BPA, PHYKPL, FTCD, LILRB2, DNAJB14, PDGFRL, TRIM3, CINP, XPNPEP1, TPSAB1, PGLYRP4, TACSTD2, LIPN, LRRC38, SIRT2, PDGFD, NQO2, CELA2A, MAPKAPK2, MARCO, CDKN2D, SCN4B, ESM1, CILP2, ART3, HTRA1, TMEFF1, CXCL6, NCF1, RBKS, DLK2, NTM, TFF1, CCT5, KIR2DL4, SDF2, NPNT, TMEM132D, GZMK, LRPAP1, NPPB, JAM2, CD38, UST, PCBD1, PSME1, VPS26A, PCSK9, EFCAB14, NFKB1, ABLIM3, CRHBP, CD200, PDE4A, FGFR1, TXNDC5, ST8SIA6, EIF2B1, CD244, SCUBE1, SAA2, LEPR, FSTL3, LIMA1, CLMP, LRIG1, ALKBH3, RNASE6, FUT8, HOMER2, ALDOC, FCGR3A, BST1, ROR1, CTSF, GZMB, NCR1, NLGN2, ROBO2, RAB6B, TRIP10, RTP4, FCAR, CFL2, ADAMTS15, LEFTY2, LAYN, REG3G, GNPTG, DAPK2, SERPINE2, TTR, LACTB2, TNFRSF6B, DBNL, CD70, ZFAND1, C4A, CDH2, NUCB2, RNASE2, CRKL, MERTK, PGA4, TGFBR3, CCN2, SIGLEC6, PXDNL, CCN5, MGAT4B, SLAMF7, BPHL, LYPD3, TPK1, IGSF9, ANGPTL7, LPL, PPA2, AHCY, IL10RB, CCN3, DCLK1, CES2, AKR1C3, SBSN, IDI2, SEMA4C, FAIM, MEPE, CST5, NEU1, ITIH4, PLAUR, HRG, FGF21, IGFBP7, NMT1, ELANE, SCPEP1, CP, PPIL1, ATRAID, LRRTM2, MDK, BOLA1, C1orf198, APOM, CDON, COL3A1, VSIG10L, DOK2, GNRH2, ST13, ZG16B, CLUL1, ENPP7, CCL8, LBP, FAM3D, ALDH6A1, DKK1, AFP, MASP1, EPS8L2, SHISA5, SDC4, FKBP2, HLA-E, NANS, SPOCK3, TMEM25, MAPK13, CLEC1A, TCN2, DNAJB9, CCL15, TAFA5, G3BP1, ITGA6, PDK1, PEPD, ECHDC3, GRHPR, CAMP, BPI, AGXT, IL16, APOD, MSMB, SEMA5A, GAA, TNFAIP2, CHLSN, PROS1, LGALS8, S100P, ERAP1, GRAMD1C, MUSK, F11, C1QTNF9, GRIK2, CAPN2, PRG3, SRA1, QPCT, MDGA1, APOL3, FKBPL, IL18R1, MMP3, PCDHB15, SELP, SPARC, CA1, LTF, ALDH3A1, IGFBP2, GREM1, CTSO, SEMA4D, PDCD1LG2, SLITRK1, ATXN3, PRRT3, PGLYRP3, CBS, NRXN3, SPINK8, CCL4, VWA1, FOLR1, RAP1GDS1, TNFAIP8, FBLN2, CCL5, CNTNAP2, TNFRSF10C, FAP, FJX1, IGFBP3, SLAMF6, A4GNT, ENG, LY9, AMY2A, CES1, LXN, F5, GOLM1, PNLIPRP2, ABO, CD6, RAB1A, TNFRSF11A, SIRPA, ENTPD1, CADM1, ARL3, AXL, IL11RA, C3, BTNL9, SLITRK6, NPHS1, HNMT, CD22, ALDH5A1, EGFL7, FUT5, AHNAK2, COL24A1, LGALS9, RTBDN, PLEK, CTSE, ITGB7, CA14, DPY30, SCGB3A1, C7, PXDN, NPL, SLIT2, PRKCB, EFHD1, B4GALT7, CHGA, GP5, JAML, EIF2AK2, SULT1A1, CNP, CEACAM8, LRRC37A2, MDH1, TNFSF14, VEGFC, GDF15, ALAD, C1QTNF5, MUC13, IL17B, HS3ST3B1, CSGALNACT2, ALB, ADGRE2, FUT3, SRGN, UCMA, CCL21, DSG2, KIR2DS4, GSTO1, CDKN1A, MATN3, CD300C, ANGPTL3, PROK2, RCN1, PDE5A, MAP1LC3A, ENGASE, SPINK2, RTN4R, TNFSF15, DCBLD2, CSF2RB, ACVRL1, CDH5, XXYLT1, MANSC4, PIP, GLB1, PAM, PDCD1, MYOC, EZR, DLL1, FOLH1, DDAH1, LGALS3, PRSS27, ZBTB16, GCNT1, VNN2, APOA1, OBP2B, CFB, ARL4D, PGLYRP1, FAM20A, FKBP7, NAAA, GSTA1, CA11, LOXL3, NOS1, SAT2, HSPA1L, TNR, VASN, MDGA2, RTN4IP1, IL17F, PM20D1, CA5A, PLXDC1, APOA4, KLK7, FGA, ADA2, PRPSAP1, SAA1, RGS18, PVALB, RLN2, KLC1, ADGRG1, LILRB3, SHANK3, RNASE4, GPN1, NOG, CRYBB1, CLSTN2, TAPBP, SEMA4A, HSDL2, PROK1, FAHD1, CKMT2, OMG, ART5, SRL, MPG, NOTCH1, TG, RIPK2, HGFAC, CGREF1, MMP1, RECQL, LGR5, CD40, MTUS1, GBP2, REG3A, OLFM1, GSTM4, KLRB1, LRRN1, SERPINI2, FBP2, FCER2, ANGPT2, NPPA, ST6GAL1, CRIM1, MUC2, SERPINB6, CPPED1, FGF5, CHCHD6, USP15, MYZAP, DBI, ACAT2, MSLN, CHIT1, MATN4, SPARCL1, NTRK2, OLFM4, SERPINA6, FSTL5, STAB2, PER3, PRDX1, KCNAB2, BANK1, APMAP, PVR, NAP1L4, EVA1C, CSPG4, LCN1, CPXM1, DNAJC17, GPT, WFDC1, CDH3, CSF3R, MAMDC2, CD58, SEMA6A, FGF7, IFNGR2, MMP8, ECI2, IL17D, COLGALT1, BCHE, ADK, RBP5, TMEM106B, VEGFA, HBQ1, IRF2, OPCML, IL17RA, KRT20, CRLF1, SPHK1, IGF1R, AP2A2, COLEC12, FBLN1, PKDCC, NME2, SRI, MANBA, CCL13, GCKR, THBS2, TFF2, CIT, LTA, PTPN7, UAP1, S100A12, CD160, OSCAR, LRRC32, PECR, MLN, KHK, CHST9, ICAM1, ANXA2, ITGB2, SH3BGRL3, PTK7, FMOD, CST4, CPQ, MIA, IL22RA2, TBC1D17, MMAB, GSR, MAN1C1, NCAM2, S100A2, HK2, ANGPTL1, RELT, NPPC, DDX19B, CELA3A, GALNT3, ADAM8, CHCHD10, CRTAC1, RPIA, TOR1AIP1, ASAH1, EMILIN3, ADH1C, IGSF21, GALNT5, CRISPLD2, IL18RAP, BMPER, IL1RN, B3GNT2, KLK11, GLIPR1, LGALS1, PTPRB, SORD, CSK, DDX19A, OPTC, MEGF10, ENO3, SUB1, ASGR1, CA12, TPSB2, RFK, ITPKA, ACP5, CLIC4, NCAM1, NUDCD3, NRBP1, ADGRF5, LRRC25, CNTN4, SEPSECS, SMPDL3A, CNPY3, ROR2, MTRF1L, FABP2, CHI3L1, TMEM132A, ROBO1, TMEM9, CTHRC1, MIF, VSIG2, LDHC, LCP1, SUSD4, FCAMR, NID2, PON2, UGT1A1, CD226, CD300LF, FGL2, JAG1, PSAP, IGFLR1, TIMP2, F10, CAPS, FRZB, TXNL4B, NOTCH3, KRT5, RPN1, ARSB, ANGPT1, ACHE, KLK14, EPHA1, NMI, PXN, PCYOX1, MPI, DCTPP1, THY1, NME4, CTSS, KIR3DL1, CA3, TNFRSF11B, CCS, LAG3, MMP7, CRELD1, CD72, PTEN, PCDH9, IL7R, RNASE3, MGAT2, WFIKKN1, PRSS57, CPNE1, NT5DC3, CCL3L1, FLII, EPHA10, NMNAT1, NUB1, PPP1R1A, SERPINA12, STAT6, SEMA6B, METAP1, PAK4, IL2RB, C5, GBP1, ACYP2, APOB, MFGE8, BPIFB2, PIK3AP1, C4BPB, SERPINA9, MAPK12, HEXIM2, CRISP2, TP53I3, GP1BA, AKR7A3, NT5C, DPEP2, HAVCR1, NPC2, SIRPG, ARF4, FCGR2B, CRYM, FGFR3, CTRC, CD276, TNFRSF8, APOF, THSD1, TPP1, SERPINH1, LAP3, DNAJC10, GLRX3, XCL1, QDPR, CD109, CTSC, THBS4, WASF1, NT5C2, HEXB, CAMKK1, LUZP2, TNFAIP6, EPHA2, TSG101, ACP6, TIGIT, NHEJ1, IFNL3, FKBP4, ACADSB, POFUT3, RRAS2, FCN3, ALPP, SFTPB, FLT1, LAMC2, ARHGAP25, TNFRSF13C, PIGR, SUSD1, KLK3, AMN, ARHGEF25, NXPH3, AOC1, SLAMF8, GPR37, HDDC2, CRYGD, DECR1, TPSD1, VTN, DPP7, SCG3, FCGR3B, SULT2A1, EDAR, CA4, PSG5, NAGK, ULK3, VASH1, ADI1, PYY, PCSK1, KLK13, SMOC2, PARVA, TAPBPL, A1BG, ADH1A, TNFRSF10A, VWF, TRIM5, NPW, DCTD, DPEP1, CD101, FABP9, CD86, WWOX, ACP1, EIF1AD, GIPC2, TRIM58, SERPINC1, FCN1, SERPINB5, CTSB, RNPEP, ICAM4, UROS, CHMP6, PEAR1, TPM4, PON1, LINGO1, CSTB, TNFRSF10B, RECK, UGT1A6, MICB, PNP, HABP4, CDA, RCAN1, PYGL, FAM20B, FGF23, TYRO3, MEP1B, AOC3, PLEKHA7, PNKP, CXCL11, AOC2, A4GALT, PRSS22, RFESD, F13B, NEGR1, WFIKKN2, PARK7, CST1, MARK3, ATOX1, RASSF2, B4GALT1, DEFB4A, CR1, SWAP70, HPGDS, IPCEF1, TCN1, CDHR5, HS6ST1, BMP1, LTBP4, IHH, HYAL1, NBL1, COL6A2, ATF6, ADH7, INPP5B, ASAH2, GCLM, PLXNA4, PROCR, ACADM, METTL24, SFTPA2, PDCD6IP, ALPG, PCOLCE, CXCL8, ADAM12, IL36R, BSG, FAM151A, PODXL2, NEO1, MICA, IL15RA, KDR, MANEA, EGF, PROC, SLAMF1, RPS6KA1, LILRA6, ACY1, GPX7, PCNP, CHGB, MPST, GXYLT1, MEGF9, MYOM2, ANTXR1, ST6GALNAC6, GUK1, TBCC, CRABP2, TRIO, PRTN3, ADM2, ZBP1, LY75, MAMDC4, CD59, EVL, EHBP1, CD300E, HSF1, KLK12, PF4V1, TLR4, IL17RD, S100A9, LGALS4, HGD, CXCL14, GLRX2, CLEC12A, S100A6, RIDA, NCR3, RSPO1, SERPINB8, ETFA, DECR2, KYNU, PIP4K2A, SFTPA1, MMP19, CLN5, NELL2, APOBEC3G, FBLN5, CSF2, DNAJB12, ZP3, LRRC4C, SFRP1, HAGH, LANCL1, VSIR, SFTPD, CPB1, ADAMTSL4, CTSH, PILRA, AMIGO2, DTYMK, AMBP, APOA5, FCRL3, AKR1D1, COL2A1, NRP2, POSTN, NT5C3A, GSTT2B, SMAD3, NTN1, SERPINB13, SHBG, NPDC1, PLOD3, SIAE, TNFRSF12A, DMKN, TNFSF8, CXCL16, MGAT1, AHSG, COL10A1, IL19, IL22, FIS1, IL1R2, CALB1, CREB3L4, NPTX1, P4HB, SPATA20, ITIH5, SCARF1, PDIA5, SEZ6L2, GSN, RARRES1, ENPP6, IL33R, MBL2, MGP, APCS, CD33, CDKN1B, FER, THG1L, LCN15, SERPINA5, BCL10, MRC2, PGLS, VCAN, GLTPD2, ASPH, PTPRJ, ISLR2, SPON1, USP8, IVD, TMED8, YWHAB, NFASC, IL1RAP, SMOC1, TTF2, CRACR2A, WFDC2, TNFSF10, SELPLG, BTN1A1, CPB2, PSRC1, FLT4, PTPRU, EPB41, CST7, ADH5, SIGLEC14, IL18BP, ADAMTS16, LMAN2L, INSL5, PLA2G15, CST6, BCAM, SIGLEC1, LRP10, ADIPOQ, PTN, LILRA2, FCRLB, GREM2, PRSS53, GHR, ADGRB3, VOPP1, CTSV, TBCB, VSNL1, TXNDC15, TGFB1, RNASET2, CBL, STX7, LGALS3BP, PLA2G2A, CDSN, IL6ST, ISG15, CEL, SERPINF1, APOH, KIT, CDCP1, ADAMTS8, TTL, ACAA1, MMP9, AGRP, TNFRSF4, PTPRN2, TNFRSF1A, RNASE10, TMPRSS15, SGK3, DCXR, ITGAV, PGM1, CCL7, ATF6B, RMDN1, TIMD4, FCRL4, FAM3B, GIMAP8, MOG, CC2D1A, CD55, TNC, SGSH, AFAP1, DKK3, ENTPD5, FGFR4, GASK1A, CD48, CD80, CD46, CCDC134, THBD, FCER1A, TGFBR2, FTL, SAR1A, PAEP, UBE2C, CPM, NCK2, MECR, CCL27, CEACAM21, FCGR2A, PHPT1, TMEM132C, MAN1A2, INHBB, CRISP3, ACOT13, HP, TCEA2, OLR1, ARRB1, NECTIN2, PGD, CXCL12, PENK, IGLL1, SH3GLB2, THYN1, PLAU, PDHX, TREH, NAGA, ADAM23, PNLIPRP1, LHB, SCRN1, HNRNPAB, MCEE, CCL17, SYK, SFRP4, LEAP2, DTX3L, AP1G2, MAD1L1, CROT, PEX14, ST3GAL6, CFHR5, FAH, AFM, AZGP1, PMM2, ALCAM, NINJ1, CDH6, VGF, TLL1, GPCPD1, C1RL, FAM177A1, SEMA3E, SORCS2, LIFR, MST1, BRD2, CLEC10A, PI3, MAPRE2, POMGNT2, BTN2A1, MAPRE1, KREMEN1, SPINT2, MX1, JUND, FGG, INHBC, ITIH1, LHPP, BTNL8, B3GAT3, PLA2G10, C2, GPC1, ADA, CXCL10, PDLIM1, TNFRSF1B, FGF2, B4GAT1, CLEC1B, TREML2, NCR3LG1, NRCAM, ARHGEF10, ITGB6, CCNH, CRYZ, EGLN1, CTRB1, BIN1, DAPP1, PLA2G7, CYTL1, SPINK6, EDN1, CCN4, LRP4, TSPAN8, TINAGL1, PSAPL1, ACAN, SIGLEC12, B3GNT7, ESAM, SMAD1, RET, LAIR1, MYBPC1, TGM3, SSC5D, RNASE1, OGN, SCARA5, SIGLEC10, SPINT1, SERPINE1, GGH, C1QA, SSC4D, STIM1, ITLN1, PRND, CETN3, GGACT, CLEC4C, PATE4, IL12RB1, CHI3L2, PSMB1, POFUT1, TNFSF12, NAGLU, PLTP, PSG4, PLD3, DNAJB11, MINDY1, TRIM40, TCTN3, IGFBP5, GIMAP7, UBLCP1, PKP2, ENTR1, CRAT, KNG1, GUCA2B, CLEC5A, C9, NSFL1C, KLK4, NUDT9, SNPH, CNTN5, GSTP1, SUSD5, NT5M, OAF, TGFBI, TMEM190, COL6A3, DTD1, ARFIP1, NAGPA, CLEC4G, GSTZ1, CRP, ALDOB, GRK5, INSR, CD302, NUDT5, SNCA, NEK7, HEG1, SNX9, CHRDL2, DARS2, BMP6, IL6R, AGFG1, ARSA, SCARB2, EPHA5, AKR7A2, REN, LY96, MTHFS, RAB21, VWC2, CNRIP1, TMPRSS11D, GAS1, CD8A, BST2, OMD, KPNA6, PAMR1, HMOX1, PPA1, IL27RA, IFI16, SNUPN, GFRA1, OLFML3, KAZALD1, HDHD3, PDGFRA, DLK1, COLEC11, SERPINA1, RBP1, ANPEP, PTHLH, GAS6, PRSS8, PMEL, LECT2, DCC, CA9, RAD23B, ITGBL1, SERPIND1, COL9A1, PRKCSH, TNFRSF19, TPST1, AIF1, UPP1, RAB31, MPPED2, FLRT3, CRNN, GIPC3, CNPY4, S100A13, ADH1B, EPHB2, MET, PTPN9, ULBP2, CFI, MFAP4, HPCAL1, DNAJC27, NAPG, PTPRH, CCL14, FCRL2, PLAT, IL2RA, GNPNAT1, MELTF, LDHB, GNPDA1, PTGFRN, BTN3A3, PLEKHA1, MOCS2, CLIC5, QPCTL, TFF3, AGT, LGALS2, CFHR4, LY6G6D, CRELD2, LYZ, TGOLN2, NMB, FN1, IL31RA, SLA2, TRIL, ERBB3, VIT, TEC, LRRTM4, SERPINA3, GGT5, CD274, DBH, GZMM, HBEGF, HSPB1, BCAN, RBM17, CCDC80, CD28, C1QL1, PPP1R14A, PILRB, REG4, CASS4, ICOSLG, ZFYVE19, F7, CKAP4, AIF1L, BID, ERAP2, IFI30, TFPI2, CLEC4M, VMO1, CTSD, GUSB, LRP8, VNN1, NETO1, CD248, DNAJA4, FETUB, S100A7, PTPRM, SERPINA11, PTPRS, CEACAM19, PLB1, GLCE, SULT1A3, NTN4, AAMDC, MMP12, HIBCH, STARD5, NUDT12, HMBS, CEMIP2, SPESP1, ERBB2, MATN2, AKR7L, GAPDH, GATM, CA8, PIK3CG, MEGF11, PLCG2, KPNA2, ANXA11, STAMBP, ADAMTS5, CPXM2, NT5E, SPINT3, FCRL1, FHIT, ECE1, SERPINB9, CDHR1, WNT9A, TNFRSF21, PRTFDC1, GPA33, GPC5, EGFLAM, IGDCC4, BTN3A1, KLRF1, CD36, PPIE, GNLY, PLXNB2, GFER, LCT, GLO1, PCDH12, PON3, CLINT1, WFDC5, STX8, WFDC12, BTD, PLXNC1, TGM4, SERPING1, ADAMTSL1, LRP11, DEFB104A, CDH15, CX3CL1, CACNA2D3, GFAP, RNF149, ALOX15B, ODAM, SPINK7, FNDC1, HAPLN1, RRM2B, VIM, GPNMB, HLA-DRA, LPA, TREML1, SCGN, SEPTIN9, SH3BP1, TBCE, MAP2, PTGES2, IFNLR1, SDSL, GALNT2, SCUBE3, SERPINF2, CHL1, DRC8, WIF1, ALDH3B1, AMPD3, REG1A, COL6A1, IGFBP6, CRIPTO, DLL4, SNED1, TLR2, CCL3, APOBR, PAWR, EPHA4, PZP, CD300A, LAIR2, VSIG10, IL18, EPPK1, REG1B, RGMA, ITGA2, SUSD2, PDGFRB, CPZ, TNFSF13B, PLXDC2, ST3GAL1, CELSR2, HAPLN4, SPINK4, PTPRC, HSP90B1, MVD, MSR1, CSRP1, MAP2K1, GMDS, AKR1C4, LILRA5, ATP1B2, IL20RA, MTIF3, SPTLC1, MGAT4C, PLA2R1, GPC6, HMCN2, NPY, IFNAR1, CES3, PALM, TAGLN2, RETN, INHBA, PSME2, AASDHPPT, PRELP, CDNF, EDIL3, IBSP, SLC39A5, ADAM9, SH3BGRL2, CCL19, UROD, NDRG3, DNAJC30, ECHS1, GUCA2A, IL22RA1, SOD2, SEL1L, FGFBP3, PPID, C1QC, SPON2, ACE, MAPK9, ITIH3, SPOCK2, ACY3, PGLYRP2, GRAP2, SHMT1, IL5RA, PRDX6, SCO2, DDC, VWA2, LAMB1, TSSC4, SAMD9L, KIAA0319, GZMA, CNTN3, PELO, FKBP1B, TNN, APP, PAICS, CCL25, MANSC1, IL32, TMEM106A, EFNA1, LTB, H6PD, ITGA11, PARP1, IL4R, KLK15, CNDP1, NDST1, MCAM, NLGN1, PSMD9, STAT3, SYT11, TRDMT1, STAT2, TALDO1, COMT, FH, HTN3, EBI3, PRSS1, GP6, CD14, IFNGR1, TPMT, ACADVL, HHIP, FBN2, TLR1, PAPPA, CTSZ, CXCL1, NMRAL1, GMPR2, APOL1, CCL18, XRCC4, MCEMP1, FGFBP1, FOLR3, TMEM132B, PSMG4, CMPK1, FURIN, QSOX2, B3GNT8, FAM13A, KIAA1549L, ABHD10, LYPLAL1, HSPG2, DNER, CALCB, SBDS, TXNDC12, LRP12, CACYBP, EPHB6, TF, CNTN1, APBB1IP, EFEMP1, FABP1, GLIPR2, COMP, PNLIP, PPIC, PCOLCE2, DEFA5, TIMP3, AMY2B, SCGB3A2, CAT, DDOST, BOLA3, FGFBP2, TWSG1, SEMA7A, ESD, SLITRK5, NOTUM, PF4, ANKRD27, ENTPD6, PRTG, ATRN, DEFB1, FGR, SLMAP, ADGRE5, STAMBPL1, COLEC10, IFIT3, SIGLEC8, UNC5D, UBE2L6, ENPP2, CYB5D2, TFRC, TFPI, IL12B, CTRB2, POMC, SEMA3C, OLFM2, TIE1, BPIFA2, FCRL6, CHST12, MAN2B2, MCF2L, ADAMTSL5, ART4, CPVL, CMBL, NTNG1, KRT1, KLRK1, CD4, CLIP2, ARHGEF5, ISOC1, CD209, CXCL9, UNC5B, NTRK3, TIMP4, CHAD, ANG, SETMAR, GP2, CCL23, KL, EFNA3, FAS, HSBP1, GRP, BTC, MMP10, CFHR1, COL4A1, LRIG3, NUDT1, DSC2, CD27, GPHA2, LRG1, CLGN, SECTM1, AGRN, BDNF, SNX15, SERPINB4, GM2A, CA13, CBR1, MMP2, HLA-A, ERLEC1, LRRC15, DPT, COL11A2, RSPO4, SMAP1, F2, SMPD1, PLA2G12B, SPP1, BDH2, CFH, CD200R1, CCL26, MAP2K3, INSL4, TMPRSS5, LZIC, POLI, GLRX, CHKB, CLEC11A, CAPG, HTATIP2, DNAJB6, MGMT, MTHFSD, BPNT1, NCS1, LGMN, PNMA1, HAVCR2, CFHR3, CA10, ERBB4, NPTXR, PSG3, ALDH1A1, PFKM, TNFRSF13B, PTGR1, CLPS, HSD17B14, REXO2, ASL, GALNT10, AKR1A1, TXN, CD164L2, LDHA, SOD3, CFD, LSAMP, TRIM21, NAPRT, SERPINA4, HBZ, PLCG1, GBP4, PPP2R5A, LY6D, GALP, PSG9, CPA4, SIRPB1, GFRA2, TREM2, GC, ICAM5, PSG1, CD5L, S100A4, NFATC1, EPHX2, RAB22A, IL7, CPN2, IDI1, EGFR, IDUA, SERPINI1, MXRA7, TPST2, PYDC1, ZYX, SNCG, BOLA2, GCA, PLXND1, KLKB1, FLRT2, CCDC50, CTBS, HEBP1, NPTX2, RSPO3, LILRB4, ADAMTSL2, PGM2, EPHB1, COL1A1, CCL22, VTA1, CBLN1, MAP4K5, SERPINA10, PPCS, NME3, RALB, OSMR, HADH, RPE, VAT1, PRPSAP2, ENDOU, CLU, TNFSF13, NNMT, B4GALT6, THBS1, SEMA3G, ENPP5, ITPA, CD300LG, CEACAM1, ECH1, GNPDA2, ENTPD2, LIPF, ORM1, GFRAL, IL1R1, ARPC1B, UGDH, CLSTN1, GOLGA3, OMP, GDNF, NID1, C1QL2, IGFALS, FGL1, LILRA4, IGLON5, FOLR2, GPIHBP1, FCN2, HINT1, CAMK2D, TIRAP, PHACTR2, WBP2, NCAN, GLRX5, AMY1A, POLM, IGFBP4, LTBP2, UBASH3B, CNTFR, TST, RGMB, LDLRAP1, AGER, GGT1, SDCBP2, ARG1, IL17RB, SUMO3, PSG7, COL5A1, CBR3, RARRES2, C8B, IL23R, GABARAPL2, POR, PRCP, BLMH, TAC1, SNX8, ANXA5, CSNK2B, MSMP, PRDX2, PIANP, MILR1, CCM2, C1S, SLURP1, SUMF2, LTBP3, MAGI2, PCDH10, TESC, ADAM22, IGSF3, CD5, ANXA4, RRM1, ABHD14B, CXADR, CD1C, PKD1, SIGLEC9, NOS2, APOE, CDH17, DUT, SELE, SIGLEC7, CD7, DSCAM, MFNG, GSTM1, PSCA, MPO, GRN, DDR1, CRADD, CYB5A, PRAP1, ESYT2, SCGB1A1, TNFAIP3, PREP, NOTCH2, CNTN2, BPIFB1, UNC5C, STC2, CLEC3B, LILRB1, CCDC126, ICAM3, HSPA13, RHOC, APRT, UMOD, APOC3, OVCA2, TSTD1, SF3B4, MAPK8, NUDT2, NELL1, NHLRC3, CREG1, ANXA7, CD164, CHST4, C1R, PSMB4, GLT8D2, ADGRE1, PTH1R, HDHD2, CFHR2, EPHB4, TLR3, GKN2, RNF43, PDGFA, BMP7, IGF2R, PI16, RBP7, CASP3, IGFBP1, JAM3, FST, FBP1, PEBP1, SHH, PBLD, SIGLEC5, SPINK1, UBE2N, GALNT13, CD207, TPI1, NADK, TREM1, F3, CR2, SDK2, IGSF8, BOC, LYVE1, ITIH2, APOC1, DUSP28, FAM171B, BLVRB, HSPA1A, ACAP2, SDC1, IRAK4, S100A16, FUCA1, SVEP1, FKBP5, TOLLIP, LILRB5, SCARF2, LRRC4B, PINLYP, HGF, FSTL1, MICALL2, SELL, OXT, SNAP29, NQO1, QSOX1, PSAT1, KLB, UXS1, PPCDC, KEL, STC1, TEK, IGFBPL1, LPO, DEF6, NECTIN4, VSTM1, SEZ6L, COL15A1, KLRD1, AREG, CD177, LUM, ASRGL1, APLP2, IL34, PMVK, BCAT1, GGPS1, NMT2, CLEC7A, CSF1R, CPE, C8G, ANGPTL4, GZMH, C1QTNF3, VEGFB, HDGF, TAGLN, NUMB, ACAT1, SH3BP2, SERPINB1, ARB2A, VCAM1, DXO, PTPRZ1, MAX, CCL28, IRF3, KIRREL2, KLK10, TCL1A, PRSS3, SLITRK3, SORCS1, CRH, ASGR2, FSTL4, B4GALT2, KLK8, PCSK2, DYNLL2, TNFRSF17, EFNB2, POGLUT1, CD83, CRTAM, CBLN4, NRP1, TNXB, ANTXR2, MMP13, DHX58, BMP10
Column: mmc5.xlsx-Sheet1-Data_S4_Sensitivity_analysis_results_of_other_Mendelian_randomization_analysis_methods_related_to_Figure1

Genes (13): GUSB, MTHFD1, FAM20B, SPOCK2, PLEKHA7, VCAM1, ADAM23, SEMA4A, HINT1, KYNU, PDCD6IP, COL15A1, EIF2B1
Column: mmc6.xlsx-Sheet1-Data_S5_Association_of_thyroid_tissue_transcriptome_eQTL_with_TCs_related_to_STAR_methods; mmc6.xlsx-Sheet1-Unnamed_2

Genes (19): GUSB, BMP1, COL15A1, NANS, SPOCK2, PDCD6IP, COL18A1, KYNU, OMD, FAM20B, PLEKHA7, SEMA4A, HINT1, VPS26A, MSR1, LGMN, EIF2B1, MTHFD1, VCAM1
Column: mmc7.xlsx-Sheet1-Unnamed_7

Paper: PMC11214373 (part 1 of 5)
